Gene lists read by software from the paper's tables and supplementary files (Rummagene). Names were converted to human gene symbols, whatever the organism studied; row order is not kept.

Genes (1610): AAAS, AAK1, AARS1, AASDHPPT, ABCB7, ABCD3, ABCE1, ABCF1, ABCF2, ABCF3, ABHD14B, ABI1, ABLIM1, ABRAXAS2, ACACA, ACAT1, ACBD3, ACIN1, ACLY, ACO1, ACO2, ACOT13, ACOT7, ACOT9, ACSL3, ACTR1B, ACTR2, ACTR3, ADAR, ADD1, ADD3, ADNP, ADSL, AFDN, AGFG1, AGO1, AGO2, AGO3, AGTPBP1, AHCTF1, AHCY, AHCYL1, AHNAK, AHSA1, AIFM1, AIMP1, AIMP2, AKAP11, AKAP12, AKAP17A, ALDH18A1, ALDH1A2, ALDOA, ALMS1, ALOX12B, ALYREF, AMER1, AMOT, AMOTL1, AMPD2, ANAPC1, ANAPC10, ANKHD1, ANKRD17, ANKRD28, ANLN, ANXA1, ANXA5, ANXA6, ANXA7, AP1B1, AP1G1, AP1M1, AP1S2, AP2A1, AP2A2, AP2M1, AP3B1, AP3D1, AP3M1, AP3S1, APBB1, API5, APRT, AQR, ARAF, ARCN1, ARF5, ARFGAP1, ARFGAP2, ARFGAP3, ARFIP1, ARFIP2, ARG1, ARHGAP1, ARHGAP17, ARHGAP35, ARID1A, ARL1, ARL6IP4, ARL6IP5, ARL8A, ARPC1A, ARPC2, ARPC3, ASCC3, ASNS, ATAD3B, ATIC, ATP2A2, ATP2B1, ATP5F1A, ATP5F1B, ATP5F1C, ATP5MG, ATP5PO, ATP6V1A, ATP6V1H, ATXN10, ATXN2, ATXN2L, AURKA, AUTS2, AZGP1, AZI2, BAG3, BAZ1A, BAZ1B, BCAP31, BCAS3, BCCIP, BCLAF1, BCOR, BCR, BIRC6, BLMH, BLVRA, BMP2K, BMS1, BOD1L1, BOP1, BPNT1, BRCC3, BRD2, BRIX1, BTF3, BUB1, BUB1B, BUB3, BYSL, C1orf198, C1orf35, CACYBP, CAD, CALD1, CALML5, CAMK2D, CAND1, CANX, CAP1, CAPN1, CAPN7, CAPNS1, CAPRIN1, CAPZA1, CAPZA2, CAPZB, CARM1, CASP14, CASP3, CAST, CAT, CBL, CBLB, CBR1, CBS, CBX3, CC2D1A, CCAR1, CCAR2, CCDC102A, CCDC124, CCDC138, CCDC148, CCDC43, CCDC47, CCDC50, CCNB1, CCNT1, CCT2, CCT3, CCT4, CCT5, CCT6A, CCT7, CCT8, CD2AP, CDC25C, CDC27, CDC37, CDC40, CDC5L, CDC73, CDK12, CDK2, CDK4, CDK5, CDKN2AIP, CDV3, CEBPZ, CELF1, CEP164, CEP170, CEP350, CEP41, CEP55, CEP85, CFAP36, CFL1, CHAMP1, CHD1, CHD4, CHEK1, CHERP, CHMP2B, CHMP4B, CHORDC1, CHTF8, CHUK, CIAPIN1, CIP2A, CISD2, CKAP2, CKAP4, CKAP5, CKB, CLASP2, CLCC1, CLIC1, CLIC4, CLINT1, CLIP1, CLPB, CLTC, CLUH, CMTR1, CNN2, CNN3, CNOT1, CNOT10, CNOT12, CNOT2, CNOT3, CNOT4, CNOT8, COIL, COL22A1, COLGALT1, COMMD8, COPA, COPB1, COPB2, COPG1, COPG2, COPS3, COPS5, COPZ1, CORO1B, CORO1C, COTL1, CPEB4, CPNE3, CPSF6, CPSF7, CRNKL1, CROCC, CSDE1, CSE1L, CSNK1A1, CSNK2A2, CSPP1, CSRP2, CTBP2, CTCF, CTNNA1, CTNNB1, CTNND1, CTPS1, CTSD, CTTN, CTU1, CTU2, CUL1, CUL3, CUL4B, CUX1, CWC15, CWC22, CWC25, CWC27, CWF19L1, CYB5R3, CYFIP1, CYLD, DARS1, DARS2, DBN1, DBNL, DCAF13, DCAF7, DCD, DCP1A, DCPH1, DCTN2, DCTN4, DCUN1D5, DCXR, DDOST, DDX1, DDX10, DDX17, DDX18, DDX20, DDX21, DDX23, DDX24, DDX27, DDX31, DDX39A, DDX39B, DDX41, DDX42, DDX46, DDX47, DDX5, DDX50, DDX52, DDX54, DDX56, DDX6, DEK, DEPDC7, DFFA, DHCR7, DHFR, DHX15, DHX16, DHX29, DHX30, DHX36, DHX37, DHX38, DHX8, DHX9, DIAPH1, DICER1, DIDO1, DIMT1, DIS3, DKC1, DLD, DLGAP5, DNAJA1, DNAJB1, DNAJB6, DNAJC11, DNAJC13, DNAJC2, DNAJC8, DNAJC9, DNM1L, DNM2, DNMT1, DNTTIP2, DOCK7, DPH5, DPH7, DPYSL2, DPYSL3, DPYSL5, DRG1, DRG2, DSC1, DSC3, DSG1, DSG2, DSP, DUT, DYNC1H1, DYNC1LI1, DYNC2H1, EBNA1BP2, ECHS1, ECM1, EDC3, EDC4, EDF1, EEF1A2, EEF1B2, EEF1D, EEF1G, EEF2, EFHD2, EFTUD2, EGLN1, EHD1, EIF2A, EIF2AK2, EIF2B4, EIF2D, EIF2S1, EIF2S2, EIF3A, EIF3B, EIF3D, EIF3E, EIF3F, EIF3G, EIF3H, EIF3I, EIF3J, EIF3L, EIF3M, EIF4A1, EIF4A2, EIF4A3, EIF4B, EIF4E, EIF4E2, EIF4ENIF1, EIF4G1, EIF4G2, EIF4G3, EIF4H, EIF5, EIF5B, ELAC2, ELAVL1, ELOA, ELP1, ELP3, ELP4, EMD, EML4, ENAH, ENO1, ENSA, EPB41L2, EPB41L3, EPN1, EPN2, EPRS1, EPS15, EPS15L1, ERCC6L, ERH, ESYT1, ESYT2, ETF1, ETFA, EXOSC10, EXOSC4, EXOSC6, EZR, FABP5, FAF2, FAM120A, FAM193A, FAM222B, FAM50A, FANCI, FAR1, FARSA, FARSB, FASN, FASTKD4, FAU, FBL, FBRSL1, FCF1, FDPS, FEN1, FERMT2, FH, FHL1, FKBP3, FKBP4, FLII, FLNA, FLNB, FLNC, FLOT1, FLOT2, FOXK1, FSCN1, FTSJ3, FUBP1, FUBP3, FUS, FXR1, FXR2, G3BP1, G3BP2, G6PD, GAK, GALK1, GANAB, GAPDH, GAPVD1, GART, GATAD2A, GATAD2B, GATD3, GCN1, GDI2, GEMIN5, GEN1, GFM1, GFPT1, GGA1, GIGYF2, GLMN, GLO1, GLOD4, GLUL, GMPS, GNAS, GNB1, GNL2, GNL3, GNL3L, GOPC, GOT2, GPATCH8, GPBP1, GPBP1L1, GPHN, GPI, GPKOW, GPRIN1, GRK2, GRWD1, GSDMA, GSE1, GSK3A, GSPT1, GSPT2, GSTO1, GSTP1, GTF2F2, GTF2I, GTF3C1, GTF3C2, GTF3C3, GTF3C5, GTPBP1, GTPBP4, H3C1, H3C15, H4C1, HACD3, HADH, HADHA, HADHB, HAT1, HAUS6, HAX1, HBS1L, HCFC1, HDAC1, HDAC2, HDGF, HDHD5, HDLBP, HEATR1, HEATR5B, HELLS, HELZ, HINT1, HK1, HK2, HLTF, HMBS, HMGB1, HMGCS1, HNRNPA0, HNRNPA2B1, HNRNPA3, HNRNPAB, HNRNPD, HNRNPDL, HNRNPF, HNRNPH1, HNRNPH2, HNRNPH3, HNRNPK, HNRNPL, HNRNPM, HNRNPR, HNRNPU, HNRNPUL1, HP1BP3, HSD17B10, HSD17B4, HSDL1, HSDL2, HSP90AA1, HSP90AB1, HSP90B1, HSPA4, HSPA4L, HSPA5, HSPA8, HSPA9, HSPB1, HSPD1, HSPH1, HTT, HUWE1, HYOU1, IARS1, IARS2, IDH3A, IDI1, IGBP1, IGF2BP1, IGF2BP2, IGF2R, IK, ILF2, ILF3, IMMT, IMPDH2, IPO4, IPO7, IPO8, IPO9, IQGAP1, IRAK1, IRAK4, IRGQ, IRS4, IST1, JPT1, JUP, KANK1, KANK2, KARS1, KCTD3, KEAP1, KHDRBS1, KHNYN, KHSRP, KIAA1191, KIAA1671, KIDINS220, KIF11, KIF14, KIF23, KIF2C, KIF5B, KLC1, KLHL9, KMT2A, KPLCE, KPNA1, KPNA2, KPNA3, KPNB1, KPRP, KRR1, KRT19, KRT6B, LARP1, LARP4, LARP4B, LARP7, LARS1, LARS2, LASP1, LATS1, LBR, LDHA, LDHB, LGALS7, LIG3, LIMA1, LIMD1, LMNA, LPP, LRATD2, LRBA, LRPPRC, LRRC40, LRRC47, LRRC59, LRRFIP1, LSG1, LTA4H, LTV1, LUC7L2, LUC7L3, LUZP1, LYPLA2, LYPLAL1, LZIC, LZTS2, MACROH2A1, MACROH2A2, MAD2L1, MAGED1, MAGED2, MALSU1, MAP1B, MAP2K2, MAP4, MAP4K4, MAP7D3, MAPRE1, MAPRE2, MARK2, MATR3, MAVS, MB21D2, MCCC1, MCM2, MCM3, MCM4, MCM5, MCM6, MCM7, MCMBP, MDC1, MDH2, MDN1, MED1, MED15, MEIOC, MELK, MEPCE, MFAP1, MGST1, MGST3, MIB1, MID1, MIF, MIOS, MIS18A, MKI67, MLF2, MON2, MOV10, MPC2, MPG, MPP1, MRE11, MRI1, MRPL13, MRPL14, MRPL15, MRPL16, MRPL19, MRPL23, MRPL38, MRPL43, MRPL45, MRPS12, MRPS16, MRPS2, MRPS22, MRPS27, MRPS31, MRPS34, MRPS5, MRPS9, MRTO4, MSH2, MSH6, MSN, MT-CO2, MTA1, MTA2, MTDH, MTHFD1, MTR, MTREX, MTRR, MYBBP1A, MYCBP2, MYH10, MYH9, MYL6, MYO1B, MYO1C, MYO6, N4BP1, NAA10, NAA15, NAA50, NACA, NAE1, NAMPT, NANS, NAP1L1, NAP1L4, NARS1, NASP, NAT10, NAV1, NBR1, NCAPD3, NCAPG, NCAPH, NCBP2, NCDN, NCLN, NCOR1, NDC1, NDRG1, NDUFA10, NDUFA13, NDUFA6, NDUFA8, NDUFA9, NDUFS7, NECAP2, NECTIN2, NEDD1, NEFL, NEFM, NEK1, NEMF, NFX1, NHLRC2, NIFK, NIPSNAP1, NIPSNAP2, NKRF, NKTR, NMD3, NNT, NOB1, NOC3L, NOL10, NOL9, NOLC1, NOM1, NONO, NOP14, NOP16, NOP2, NOP56, NOP58, NOPCHAP1, NOSIP, NPEPPS, NPM1, NPM3, NRBF2, NSA2, NSDHL, NSF, NSFL1C, NSUN2, NT5DC1, NT5DC2, NUB1, NUCLEOLIN, NUDC, NUDCD2, NUDT1, NUDT21, NUDT5, NUFIP2, NUMA1, NUMB, NUP107, NUP133, NUP153, NUP155, NUP160, NUP188, NUP205, NUP214, NUP37, NUP50, NUP93, NUP98, NXF1, NYNRIN, OAT, OBSL1, OCRL, OGA, OLA1, ORC2, OTUB1, OTUD3, OTUD4, P4HB, PABPC1, PABPC4, PACSIN2, PAICS, PAK2, PAK4, PALLD, PANK4, PAPOLA, PAPSS1, PARD3, PARK7, PARP1, PATL1, PBDC1, PC, PCBP1, PCBP2, PCCA, PCMT1, PCNA, PCNP, PDAP1, PDCD11, PDCD5, PDCD6IP, PDHA1, PDHB, PDIA3, PDIA6, PDLIM1, PDLIM3, PDLIM4, PDLIM5, PDLIM7, PDS5A, PDXDC1, PELO, PELP1, PES1, PEX5, PFAS, PFDN2, PFKFB2, PFKM, PFN1, PFN2, PGAM1, PGAM5, PGD, PGK1, PHAX, PHB1, PHB2, PHF6, PHGDH, PICALM, PIK3C2A, PIK3R4, PJA1, PJA2, PKM, PKN1, PKN2, PKN3, PKP1, PLAA, PLEC, PLEKHA5, PLIN3, PLK1, PLS3, PNN, PNO1, PNP, POF1B, POLD1, POLD3, POLDIP2, POLR1C, POLR2A, POLR2B, POP1, PPA1, PPAT, PPIA, PPID, PPIG, PPIL1, PPIL4, PPM1G, PPME1, PPP1CA, PPP1CB, PPP1R10, PPP1R12A, PPP1R13L, PPP2R2A, PPP2R5D, PPP4R3A, PPP6C, PPP6R3, PPWD1, PQBP1, PRDX1, PRDX2, PRDX4, PRDX5, PRDX6, PRIM2, PRKAR2A, PRKCI, PRKDC, PRKRA, PRP4K, PRPF19, PRPF3, PRPF38B, PRPF4, PRPF40A, PRPF6, PRPF8, PRPS1, PRPSAP2, PRRC2A, PRRC2B, PRRC2C, PSAT1, PSIP1, PSMA1, PSMA3, PSMA4, PSMA5, PSMA6, PSMB1, PSMB4, PSMB5, PSMC1, PSMC2, PSMC3, PSMC4, PSMC5, PSMC6, PSMD1, PSMD14, PSMD2, PSMD3, PSMD4, PSMD6, PSMD7, PSME3, PSMG1, PSPC1, PTBP1, PTBP3, PTCD3, PTGES3, PTPN1, PTPN11, PTPN14, PTPN23, PTRH2, PUF60, PUM1, PUM3, PUS7, PWP2, PXN, PYCR1, PYCR2, PYCR3, PYGB, PYGL, RAB10, RAB14, RAB1A, RAB1B, RAB21, RAB3GAP1, RAB3GAP2, RAB5B, RAB5C, RAB7A, RABL6, RACGAP1, RACK1, RAD50, RALY, RAN, RANBP1, RANBP2, RANBP3, RANGAP1, RAPH1, RARS1, RAVER1, RBBP7, RBM10, RBM12, RBM14, RBM15, RBM17, RBM22, RBM25, RBM26, RBM27, RBM28, RBM34, RBM39, RBMX, RCC1, RCC2, RDX, RECQL, REPIN1, REPS1, RER1, RFC1, RFC4, RFC5, RHEB, RIF1, RIOK1, RIOK3, RIPK1, RNF113A, RNF2, RNF214, RNF25, RNF40, RNH1, RNMT, RNPS1, RO60, ROCK2, RP9, RPA1, RPAP1, RPAP3, RPF1, RPF2, RPL10, RPL10A, RPL11, RPL12, RPL13, RPL14, RPL15, RPL18, RPL18A, RPL19, RPL21, RPL22, RPL23, RPL23A, RPL24, RPL27, RPL27A, RPL28, RPL3, RPL30, RPL31, RPL32, RPL34, RPL35, RPL35A, RPL36, RPL37A, RPL38, RPL4, RPL5, RPL6, RPL7, RPL7A, RPL7L1, RPL8, RPL9, RPLP2, RPN1, RPN2, RPS11, RPS12, RPS13, RPS14, RPS15A, RPS16, RPS17, RPS18, RPS19, RPS2, RPS20, RPS21, RPS23, RPS24, RPS25, RPS27, RPS27A, RPS28, RPS29, RPS3, RPS3A, RPS5, RPS6, RPS6KA1, RPS6KA3, RPS7, RPS8, RPS9, RPSA, RRBP1, RRM1, RRM2, RRP12, RRP1B, RRP7A, RRS1, RSL1D1, RSRC1, RSRC2, RTCB, RTF1, RTF2, RTRAF, RUFY1, RUVBL1, RUVBL2, S100A8, S100A9, SAFB, SAFB2, SAMHD1, SAMM50, SAP130, SARNP, SART1, SART3, SASS6, SAV1, SBDS, SBSN, SCAF11, SCO2, SCRIB, SCYL1, SCYL2, SDCBP, SDHA, SEC11A, SEC16A, SEC22B, SEC23A, SEC23B, SEC23IP, SEC24A, SEC24B, SEC24C, SEC31A, SEC61A1, SEC61B, SEC63, SECISBP2, SEH1L, SENP2, SERBP1, SERPINA12, SERPINB12, SERPINB3, SERPINH1, SETD1A, SF1, SF3A1, SF3A2, SF3B1, SF3B2, SF3B3, SFN, SFPQ, SFXN1, SH3D19, SH3GL1, SH3PXD2B, SHB, SHC1, SHKBP1, SHMT2, SHTN1, SIMC1, SKA3, SKIC2, SLAIN1, SLC16A1, SLC1A5, SLC25A1, SLC25A10, SLC25A11, SLC25A13, SLC25A3, SLC25A4, SLC25A5, SLC25A6, SLC29A1, SLC37A4, SLC3A2, SLC4A1AP, SLIRP, SLK, SLTM, SMAP1, SMAP2, SMARCA4, SMARCA5, SMARCC1, SMARCE1, SMC1A, SMC2, SMC3, SMC4, SMCHD1, SMG7, SMG9, SNAP23, SNAP29, SNCA, SND1, SNRNP200, SNRNP70, SNRPA1, SNRPD1, SNRPD2, SNRPD3, SNRPF, SNW1, SNX1, SNX17, SNX2, SNX3, SNX4, SNX6, SNX9, SON, SORD, SPAG9, SPART, SPATA2, SPDL1, SPEN, SPRTN, SPTAN1, SPTBN1, SQSTM1, SRA1, SRCAP, SREK1, SREK1IP1, SRM, SRP14, SRP54, SRP68, SRP72, SRPK1, SRPRA, SRPRB, SRRM2, SRRT, SRSF11, SRSF3, SRSF6, SRSF7, SSB, SSR4, SSRP1, STAM, STAMBP, STAT1, STAT3, STAU1, STEEP1, STIP1, STK38, STOM, STOML2, STRAP, STRIP1, STRN, STT3A, STT3B, STUB1, STX5, SUB1, SUCLA2, SUCLG1, SUGP2, SUGT1, SUMO1, SUPT16H, SURF4, SWAP70, SYAP1, SYNCRIP, SYNRG, SYTL4, TAB1, TAB2, TACO1, TAF15, TAF2, TAGLN2, TALDO1, TAMM41, TANC1, TARDBP, TARS1, TARS2, TAX1BP1, TBC1D15, TBCE, TBK1, TBL2, TBL3, TCEA1, TCERG1, TCF25, TCOF1, TCP1, TDP2, TECR, TES, TEX10, TFG, TFIP11, TFRC, TGM1, TGM3, THOC2, THRAP3, TIMM44, TIMM50, TIPRL, TJP1, TJP2, TK1, TKT, TLN1, TM9SF3, TMED10, TMEM160, TMEM263, TMEM33, TMOD3, TMPO, TMX1, TNIP1, TNPO1, TNRC6A, TNRC6B, TNRC6C, TOMM40, TOP1, TOP2A, TOP2B, TOR1AIP1, TP53, TP53BP1, TP53BP2, TPD52L2, TPI1, TPR, TPX2, TRAP1, TRIM25, TRIM28, TRIM9, TRIP12, TRIP13, TRIP6, TRMT10C, TRMT1L, TSFM, TSN, TSR1, TTC1, TTC4, TTC9C, TTF2, TTK, TTLL12, TUBA1B, TUBA1C, TUBB, TUBB2B, TUBB4A, TUBB4B, TUBB6, TUBGCP2, TUFM, TUT4, TWF1, TWF2, TXLNG, TXN, TXNDC9, TYMS, U2AF2, U2SURP, UBA1, UBA2, UBA6, UBAP1, UBAP2, UBAP2L, UBE2L3, UBE2M, UBE2O, UBE2T, UBR4, UBTF, UCHL1, UGP2, UNC45A, UPF1, UQCR10, UQCRC1, UQCRC2, USO1, USP10, USP15, USP39, USP5, USP54, USP7, USP9X, UTP14A, UTP15, UTP18, UTP6, VAPA, VARS1, VBP1, VCL, VCP, VCPIP1, VDAC1, VDAC2, VDAC3, VIM, VIPAS39, VPS26A, VPS33A, VPS37A, WARS1, WASL, WBP11, WDFY1, WDHD1, WDR18, WDR3, WDR33, WDR36, WDR43, WDR44, WDR46, WDR75, WIPI2, WRNIP1, XAB2, XIAP, XPO1, XPOT, XRCC5, XRCC6, XRN1, XRN2, YAP1, YARS1, YBX1, YEATS4, YKT6, YLPM1, YTHDC1, YTHDC2, YTHDF2, YWHAE, YWHAH, YWHAQ, YWHAZ, ZC3H11A, ZC3H13, ZC3H14, ZC3H15, ZC3H18, ZC3HAV1, ZC3HAV1L, ZCCHC14, ZCCHC17, ZFAND5, ZFAND6, ZFR, ZFYVE16, ZMAT2, ZMYM4, ZNF207, ZNF22, ZNF280C, ZNF326, ZNF512, ZNF598, ZNF629, ZNF638, ZRANB2, ZYX
Column: mmc2.xlsx-Sh-1_Fig1D-Unnamed_3

Genes (1604): AAAS, AAK1, AARS1, AASDHPPT, ABCB7, ABCD3, ABCE1, ABCF1, ABCF2, ABCF3, ABHD14B, ABI1, ABLIM1, ABRAXAS2, ACACA, ACAT1, ACBD3, ACIN1, ACLY, ACO1, ACO2, ACOT13, ACOT7, ACOT9, ACSL3, ACTR1B, ACTR2, ACTR3, ADAR, ADD1, ADD3, ADNP, ADSL, AFDN, AGFG1, AGO1, AGO2, AGO3, AGTPBP1, AHCTF1, AHCY, AHCYL1, AHNAK, AHSA1, AIFM1, AIMP1, AIMP2, AKAP11, AKAP12, AKAP17A, ALDH18A1, ALDH1A2, ALDOA, ALMS1, ALYREF, AMER1, AMOT, AMOTL1, AMPD2, ANAPC1, ANAPC10, ANKHD1, ANKRD17, ANKRD28, ANLN, ANXA1, ANXA5, ANXA6, ANXA7, AP1B1, AP1G1, AP1M1, AP1S2, AP2A1, AP2A2, AP2M1, AP3B1, AP3D1, AP3M1, AP3S1, APBB1, API5, APRT, AQR, ARAF, ARCN1, ARF5, ARFGAP1, ARFGAP2, ARFGAP3, ARFIP1, ARFIP2, ARG1, ARHGAP1, ARHGAP17, ARHGAP35, ARID1A, ARL1, ARL6IP4, ARL6IP5, ARL8A, ARPC1A, ARPC2, ARPC3, ASCC3, ASNS, ATAD3B, ATIC, ATP2A2, ATP2B1, ATP5F1A, ATP5F1B, ATP5F1C, ATP5MG, ATP5PO, ATP6V1A, ATP6V1H, ATXN10, ATXN2, ATXN2L, AURKA, AUTS2, AZGP1, AZI2, BAG3, BAZ1A, BAZ1B, BCAP31, BCAS3, BCCIP, BCLAF1, BCOR, BCR, BIRC6, BLMH, BLVRA, BMP2K, BMS1, BOD1L1, BOP1, BPNT1, BRCC3, BRD2, BRIX1, BTF3, BUB1, BUB1B, BUB3, BYSL, C1orf198, C1orf35, CACYBP, CAD, CALD1, CALML5, CAMK2D, CAND1, CANX, CAP1, CAPN1, CAPN7, CAPNS1, CAPRIN1, CAPZA1, CAPZA2, CAPZB, CARM1, CASP14, CASP3, CAST, CAT, CBL, CBLB, CBR1, CBS, CBX3, CC2D1A, CCAR1, CCAR2, CCDC102A, CCDC124, CCDC138, CCDC148, CCDC43, CCDC47, CCDC50, CCNB1, CCNT1, CCT2, CCT3, CCT4, CCT5, CCT6A, CCT7, CCT8, CD2AP, CDC25C, CDC27, CDC37, CDC40, CDC5L, CDC73, CDK12, CDK2, CDK4, CDK5, CDKN2AIP, CDV3, CEBPZ, CELF1, CEP164, CEP170, CEP350, CEP41, CEP55, CEP85, CFAP36, CFL1, CHAMP1, CHD1, CHD4, CHEK1, CHERP, CHMP2B, CHMP4B, CHORDC1, CHUK, CIAPIN1, CIP2A, CISD2, CKAP2, CKAP4, CKAP5, CKB, CLASP2, CLCC1, CLIC1, CLIC4, CLINT1, CLIP1, CLPB, CLTC, CLUH, CMTR1, CNN2, CNN3, CNOT1, CNOT10, CNOT12, CNOT2, CNOT3, CNOT4, CNOT8, COIL, COL22A1, COLGALT1, COMMD8, COPA, COPB1, COPB2, COPG1, COPG2, COPS3, COPS5, COPZ1, CORO1B, CORO1C, COTL1, CPEB4, CPNE3, CPSF6, CPSF7, CRNKL1, CROCC, CSDE1, CSE1L, CSNK1A1, CSNK2A2, CSPP1, CSRP2, CTBP2, CTCF, CTNNA1, CTNNB1, CTNND1, CTPS1, CTSD, CTTN, CTU1, CTU2, CUL1, CUL3, CUL4B, CUX1, CWC15, CWC22, CWC25, CWC27, CWF19L1, CYB5R3, CYFIP1, CYLD, DARS1, DARS2, DBN1, DBNL, DCAF13, DCAF7, DCD, DCP1A, DCPH1, DCTN2, DCTN4, DCUN1D5, DCXR, DDOST, DDX1, DDX10, DDX17, DDX18, DDX20, DDX21, DDX23, DDX24, DDX27, DDX31, DDX39A, DDX39B, DDX41, DDX42, DDX46, DDX47, DDX5, DDX50, DDX52, DDX54, DDX56, DDX6, DEK, DEPDC7, DFFA, DHCR7, DHFR, DHX15, DHX16, DHX29, DHX30, DHX36, DHX37, DHX38, DHX8, DHX9, DIAPH1, DICER1, DIDO1, DIMT1, DIS3, DKC1, DLD, DLGAP5, DNAJA1, DNAJB1, DNAJB6, DNAJC11, DNAJC13, DNAJC2, DNAJC8, DNAJC9, DNM1L, DNM2, DNMT1, DNTTIP2, DOCK7, DPH5, DPH7, DPYSL2, DPYSL3, DPYSL5, DRG1, DRG2, DSC1, DSC3, DSG1, DSG2, DSP, DUT, DYNC1H1, DYNC1LI1, DYNC2H1, EBNA1BP2, ECHS1, ECM1, EDC3, EDC4, EDF1, EEF1A2, EEF1B2, EEF1D, EEF1G, EEF2, EFHD2, EFTUD2, EGLN1, EHD1, EIF2A, EIF2AK2, EIF2B4, EIF2D, EIF2S1, EIF2S2, EIF3A, EIF3B, EIF3D, EIF3E, EIF3F, EIF3G, EIF3H, EIF3I, EIF3J, EIF3L, EIF3M, EIF4A1, EIF4A2, EIF4A3, EIF4B, EIF4E, EIF4E2, EIF4ENIF1, EIF4G1, EIF4G2, EIF4G3, EIF4H, EIF5, EIF5B, ELAC2, ELAVL1, ELOA, ELP1, ELP3, ELP4, EMD, EML4, ENAH, ENO1, ENSA, EPB41L2, EPB41L3, EPN1, EPN2, EPRS1, EPS15, EPS15L1, ERCC6L, ERH, ESYT1, ESYT2, ETF1, ETFA, EXOSC10, EXOSC4, EXOSC6, EZR, FABP5, FAF2, FAM120A, FAM193A, FAM222B, FAM50A, FANCI, FAR1, FARSA, FARSB, FASN, FASTKD4, FAU, FBL, FBRSL1, FCF1, FDPS, FEN1, FERMT2, FH, FHL1, FKBP3, FKBP4, FLII, FLNA, FLNB, FLNC, FLOT1, FLOT2, FOXK1, FSCN1, FTSJ3, FUBP1, FUBP3, FUS, FXR1, FXR2, G3BP1, G3BP2, G6PD, GAK, GALK1, GANAB, GAPDH, GAPVD1, GART, GATAD2A, GATAD2B, GATD3, GCN1, GDI2, GEMIN5, GEN1, GFM1, GFPT1, GGA1, GIGYF2, GLMN, GLO1, GLOD4, GLUL, GMPS, GNAS, GNB1, GNL2, GNL3, GNL3L, GOPC, GOT2, GPATCH8, GPBP1, GPBP1L1, GPHN, GPI, GPKOW, GPRIN1, GRK2, GRWD1, GSDMA, GSE1, GSK3A, GSPT1, GSPT2, GSTO1, GSTP1, GTF2F2, GTF2I, GTF3C1, GTF3C2, GTF3C3, GTF3C5, GTPBP1, GTPBP4, H3C1, H3C15, H4C1, HACD3, HADH, HADHA, HADHB, HAT1, HAUS6, HAX1, HBS1L, HCFC1, HDAC1, HDAC2, HDGF, HDHD5, HDLBP, HEATR1, HEATR5B, HELLS, HELZ, HINT1, HK1, HK2, HLTF, HMBS, HMGB1, HMGCS1, HNRNPA0, HNRNPA2B1, HNRNPA3, HNRNPAB, HNRNPD, HNRNPDL, HNRNPF, HNRNPH1, HNRNPH2, HNRNPH3, HNRNPK, HNRNPL, HNRNPM, HNRNPR, HNRNPU, HNRNPUL1, HP1BP3, HSD17B10, HSD17B4, HSDL1, HSDL2, HSP90AA1, HSP90AB1, HSP90B1, HSPA4, HSPA4L, HSPA5, HSPA8, HSPA9, HSPB1, HSPD1, HSPH1, HTT, HUWE1, HYOU1, IARS1, IARS2, IDH3A, IDI1, IGBP1, IGF2BP1, IGF2BP2, IGF2R, IK, ILF2, ILF3, IMMT, IMPDH2, IPO4, IPO7, IPO8, IPO9, IQGAP1, IRAK1, IRAK4, IRGQ, IRS4, IST1, JPT1, JUP, KANK1, KANK2, KARS1, KCTD3, KEAP1, KHDRBS1, KHNYN, KHSRP, KIAA1191, KIAA1671, KIDINS220, KIF11, KIF14, KIF23, KIF2C, KIF5B, KLC1, KLHL9, KMT2A, KPLCE, KPNA1, KPNA2, KPNA3, KPNB1, KPRP, KRR1, KRT19, KRT6B, LARP1, LARP4, LARP4B, LARP7, LARS1, LARS2, LASP1, LATS1, LBR, LDHA, LDHB, LGALS7, LIG3, LIMA1, LIMD1, LMNA, LPP, LRATD2, LRBA, LRPPRC, LRRC40, LRRC47, LRRC59, LRRFIP1, LSG1, LTA4H, LTV1, LUC7L2, LUC7L3, LUZP1, LYPLA2, LYPLAL1, LZIC, LZTS2, MACROH2A1, MACROH2A2, MAD2L1, MAGED1, MAGED2, MALSU1, MAP1B, MAP2K2, MAP4, MAP4K4, MAP7D3, MAPRE1, MAPRE2, MARK2, MATR3, MAVS, MB21D2, MCCC1, MCM2, MCM3, MCM4, MCM5, MCM6, MCM7, MCMBP, MDC1, MDH2, MDN1, MED1, MED15, MEIOC, MELK, MEPCE, MFAP1, MGST1, MGST3, MIB1, MID1, MIF, MIOS, MIS18A, MKI67, MLF2, MON2, MOV10, MPC2, MPG, MPP1, MRE11, MRI1, MRPL13, MRPL14, MRPL15, MRPL16, MRPL19, MRPL23, MRPL38, MRPL43, MRPL45, MRPS12, MRPS16, MRPS2, MRPS22, MRPS27, MRPS31, MRPS34, MRPS5, MRPS9, MRTO4, MSH2, MSH6, MSN, MT-CO2, MTA1, MTA2, MTDH, MTHFD1, MTR, MTREX, MTRR, MYBBP1A, MYCBP2, MYH10, MYH9, MYL6, MYO1B, MYO1C, MYO6, N4BP1, NAA10, NAA15, NAA50, NACA, NAE1, NAMPT, NANS, NAP1L1, NAP1L4, NARS1, NASP, NAT10, NAV1, NBR1, NCAPD3, NCAPG, NCAPH, NCBP2, NCDN, NCLN, NCOR1, NDC1, NDRG1, NDUFA10, NDUFA13, NDUFA6, NDUFA8, NDUFA9, NDUFS7, NECAP2, NECTIN2, NEDD1, NEFL, NEFM, NEK1, NEMF, NFX1, NHLRC2, NIFK, NIPSNAP1, NIPSNAP2, NKRF, NKTR, NMD3, NNT, NOB1, NOC3L, NOL10, NOL9, NOLC1, NOM1, NONO, NOP14, NOP16, NOP2, NOP56, NOP58, NOPCHAP1, NOSIP, NPEPPS, NPM1, NPM3, NRBF2, NSA2, NSDHL, NSF, NSFL1C, NSUN2, NT5DC1, NT5DC2, NUB1, NUCLEOLIN, NUDC, NUDCD2, NUDT1, NUDT21, NUDT5, NUFIP2, NUMA1, NUMB, NUP107, NUP133, NUP153, NUP155, NUP160, NUP188, NUP205, NUP214, NUP37, NUP50, NUP93, NUP98, NXF1, NYNRIN, OAT, OBSL1, OCRL, OGA, OLA1, ORC2, OTUB1, OTUD3, OTUD4, P4HB, PABPC1, PABPC4, PACSIN2, PAICS, PAK2, PAK4, PALLD, PANK4, PAPOLA, PAPSS1, PARD3, PARK7, PARP1, PATL1, PBDC1, PC, PCBP1, PCBP2, PCCA, PCMT1, PCNA, PCNP, PDAP1, PDCD11, PDCD5, PDCD6IP, PDHA1, PDHB, PDIA3, PDIA6, PDLIM1, PDLIM3, PDLIM4, PDLIM5, PDLIM7, PDS5A, PDXDC1, PELO, PELP1, PES1, PEX5, PFAS, PFDN2, PFKFB2, PFKM, PFN1, PFN2, PGAM1, PGAM5, PGD, PGK1, PHAX, PHB1, PHB2, PHF6, PHGDH, PICALM, PIK3C2A, PIK3R4, PJA1, PJA2, PKM, PKN1, PKN2, PKN3, PKP1, PLAA, PLEC, PLEKHA5, PLIN3, PLK1, PLS3, PNN, PNO1, PNP, POF1B, POLD1, POLD3, POLDIP2, POLR1C, POLR2A, POLR2B, POP1, PPA1, PPAT, PPIA, PPID, PPIL1, PPIL4, PPM1G, PPME1, PPP1CA, PPP1CB, PPP1R10, PPP1R12A, PPP1R13L, PPP2R2A, PPP2R5D, PPP4R3A, PPP6C, PPP6R3, PPWD1, PQBP1, PRDX1, PRDX2, PRDX4, PRDX5, PRDX6, PRIM2, PRKAR2A, PRKCI, PRKDC, PRKRA, PRP4K, PRPF19, PRPF3, PRPF38B, PRPF4, PRPF40A, PRPF6, PRPF8, PRPS1, PRPSAP2, PRRC2A, PRRC2B, PRRC2C, PSAT1, PSIP1, PSMA1, PSMA3, PSMA4, PSMA5, PSMA6, PSMB1, PSMB4, PSMB5, PSMC1, PSMC2, PSMC3, PSMC4, PSMC5, PSMC6, PSMD1, PSMD14, PSMD2, PSMD3, PSMD4, PSMD6, PSMD7, PSME3, PSMG1, PSPC1, PTBP1, PTBP3, PTCD3, PTGES3, PTPN1, PTPN11, PTPN14, PTPN23, PTRH2, PUF60, PUM1, PUM3, PUS7, PWP2, PXN, PYCR1, PYCR2, PYCR3, PYGB, PYGL, RAB10, RAB14, RAB1A, RAB1B, RAB21, RAB3GAP1, RAB3GAP2, RAB5B, RAB5C, RAB7A, RABL6, RACGAP1, RACK1, RAD50, RALY, RAN, RANBP1, RANBP2, RANBP3, RANGAP1, RAPH1, RARS1, RAVER1, RBBP7, RBM10, RBM12, RBM14, RBM15, RBM17, RBM22, RBM25, RBM26, RBM27, RBM28, RBM34, RBM39, RBMX, RCC1, RCC2, RDX, RECQL, REPIN1, REPS1, RER1, RFC1, RFC4, RFC5, RHEB, RIF1, RIOK1, RIOK3, RIPK1, RNF113A, RNF2, RNF214, RNF25, RNF40, RNH1, RNMT, RNPS1, RO60, ROCK2, RPA1, RPAP1, RPAP3, RPF1, RPF2, RPL10, RPL10A, RPL11, RPL12, RPL13, RPL14, RPL15, RPL18, RPL18A, RPL19, RPL21, RPL22, RPL23, RPL23A, RPL24, RPL27, RPL27A, RPL28, RPL3, RPL30, RPL31, RPL32, RPL34, RPL35, RPL35A, RPL36, RPL37A, RPL38, RPL4, RPL5, RPL6, RPL7, RPL7A, RPL7L1, RPL8, RPL9, RPLP2, RPN1, RPN2, RPS11, RPS12, RPS13, RPS14, RPS15A, RPS16, RPS17, RPS18, RPS19, RPS2, RPS20, RPS21, RPS23, RPS24, RPS25, RPS27, RPS27A, RPS28, RPS29, RPS3, RPS3A, RPS5, RPS6, RPS6KA1, RPS6KA3, RPS7, RPS8, RPS9, RPSA, RRBP1, RRM1, RRM2, RRP12, RRP1B, RRP7A, RRS1, RSL1D1, RSRC1, RSRC2, RTCB, RTF1, RTF2, RTRAF, RUFY1, RUVBL1, RUVBL2, S100A8, S100A9, SAFB, SAFB2, SAMHD1, SAMM50, SAP130, SARNP, SART1, SART3, SASS6, SAV1, SBDS, SBSN, SCAF11, SCO2, SCRIB, SCYL1, SCYL2, SDCBP, SDHA, SEC11A, SEC16A, SEC22B, SEC23A, SEC23B, SEC23IP, SEC24A, SEC24B, SEC24C, SEC31A, SEC61A1, SEC61B, SEC63, SECISBP2, SEH1L, SENP2, SERBP1, SERPINA12, SERPINB12, SERPINB3, SERPINH1, SETD1A, SF1, SF3A1, SF3A2, SF3B1, SF3B2, SF3B3, SFPQ, SFXN1, SH3D19, SH3GL1, SH3PXD2B, SHB, SHC1, SHKBP1, SHMT2, SHTN1, SIMC1, SKA3, SKIC2, SLAIN1, SLC16A1, SLC1A5, SLC25A1, SLC25A10, SLC25A11, SLC25A13, SLC25A3, SLC25A4, SLC25A5, SLC25A6, SLC29A1, SLC37A4, SLC3A2, SLC4A1AP, SLK, SLTM, SMAP1, SMAP2, SMARCA4, SMARCA5, SMARCC1, SMARCE1, SMC1A, SMC2, SMC3, SMC4, SMCHD1, SMG7, SMG9, SNAP23, SNAP29, SNCA, SND1, SNRNP200, SNRNP70, SNRPA1, SNRPD1, SNRPD2, SNRPD3, SNRPF, SNW1, SNX1, SNX17, SNX2, SNX3, SNX4, SNX6, SNX9, SON, SORD, SPAG9, SPART, SPATA2, SPDL1, SPEN, SPRTN, SPTAN1, SPTBN1, SQSTM1, SRA1, SRCAP, SREK1, SREK1IP1, SRM, SRP14, SRP54, SRP68, SRP72, SRPK1, SRPRA, SRPRB, SRRM2, SRRT, SRSF11, SRSF3, SRSF6, SRSF7, SSB, SSR4, SSRP1, STAM, STAMBP, STAT1, STAT3, STAU1, STEEP1, STIP1, STK38, STOM, STOML2, STRAP, STRIP1, STRN, STT3A, STT3B, STUB1, STX5, SUB1, SUCLA2, SUCLG1, SUGP2, SUGT1, SUMO1, SUPT16H, SURF4, SWAP70, SYAP1, SYNCRIP, SYNRG, SYTL4, TAB1, TAB2, TACO1, TAF15, TAF2, TAGLN2, TALDO1, TAMM41, TANC1, TARDBP, TARS1, TARS2, TAX1BP1, TBC1D15, TBCE, TBK1, TBL2, TBL3, TCEA1, TCERG1, TCF25, TCOF1, TCP1, TDP2, TECR, TES, TEX10, TFG, TFIP11, TFRC, TGM1, TGM3, THOC2, THRAP3, TIMM44, TIMM50, TIPRL, TJP1, TJP2, TK1, TKT, TLN1, TM9SF3, TMED10, TMEM160, TMEM263, TMEM33, TMOD3, TMPO, TMX1, TNIP1, TNPO1, TNRC6A, TNRC6B, TNRC6C, TOMM40, TOP1, TOP2A, TOP2B, TOR1AIP1, TP53, TP53BP1, TP53BP2, TPD52L2, TPI1, TPR, TPX2, TRAP1, TRIM25, TRIM28, TRIM9, TRIP12, TRIP13, TRIP6, TRMT10C, TRMT1L, TSFM, TSN, TSR1, TTC1, TTC4, TTC9C, TTF2, TTK, TTLL12, TUBA1B, TUBA1C, TUBB, TUBB2B, TUBB4A, TUBB4B, TUBB6, TUBGCP2, TUFM, TUT4, TWF1, TWF2, TXLNG, TXN, TXNDC9, TYMS, U2AF2, U2SURP, UBA1, UBA2, UBA6, UBAP1, UBAP2, UBAP2L, UBE2L3, UBE2M, UBE2O, UBE2T, UBR4, UBTF, UCHL1, UGP2, UNC45A, UPF1, UQCR10, UQCRC1, UQCRC2, USO1, USP10, USP15, USP39, USP5, USP54, USP7, USP9X, UTP14A, UTP15, UTP18, UTP6, VAPA, VARS1, VBP1, VCL, VCP, VCPIP1, VDAC1, VDAC2, VDAC3, VIM, VIPAS39, VPS26A, VPS33A, VPS37A, WARS1, WASL, WBP11, WDFY1, WDHD1, WDR18, WDR3, WDR33, WDR36, WDR43, WDR44, WDR46, WDR75, WIPI2, WRNIP1, XAB2, XIAP, XPO1, XPOT, XRCC5, XRCC6, XRN1, XRN2, YAP1, YARS1, YBX1, YEATS4, YKT6, YLPM1, YTHDC1, YTHDC2, YTHDF2, YWHAE, YWHAH, YWHAQ, YWHAZ, ZC3H11A, ZC3H13, ZC3H14, ZC3H15, ZC3H18, ZC3HAV1, ZC3HAV1L, ZCCHC14, ZCCHC17, ZFAND5, ZFAND6, ZFR, ZFYVE16, ZMAT2, ZMYM4, ZNF207, ZNF22, ZNF280C, ZNF326, ZNF512, ZNF598, ZNF629, ZNF638, ZRANB2, ZYX
Column: mmc2.xlsx-Sh-2_Fig1E-Unnamed_3

Paper: PMC11401034 (part 1 of 3)
